Paper: PMC5925793
Source: Rummagene, which extracts columns of genes from supplementary tables. Genes are given as human symbols even where the study used another organism, and not in the table's order.

Column: 10.1074_M117.813741_jbc.M117.813741-1.xlsx-Table_S2-Table_S2_List_of_differentially_expressed_genes_in_C_glabrata_wild-type-infected_THP-1_macrophages
Caption: Supporting Information
Genes (437): CHRFAM7A, KLHL30, KCNH2, ANGPTL4, GNAI1, CD14, PBX4, RDH10, CFAP161, NGFR, TXLNB, DDIT3, DSC2, CYP27A1, DNMBP, CCDC170, PDGFRA, FAM151A, ESR1, PIM1, CXCL16, ZNF555, LSR, GRHL1, TCEAL9, CTTNBP2, PTPRR, ACP5, ENAH, JPH1, AREG, NRAP, PNMA2, STAMBPL1, LRRC8C, CERT1, GTF2IRD1, HOXA5, GPR146, RILPL1, RIOK1, BSN, GLI1, AKNA, FGL1, TESK2, PAQR9, DENND2D, TMEM37, RAI14, STX11, DDIT4, TSPAN10, SMIM3, GPR68, B4GALT5, CCL4, MPP2, HK2, TRPM3, ADAMTS17, BHLHE41, HEY2, C12orf76, GPR88, LSS, KLHL24, CCDC85A, TPRA1, KISS1, ZHX2, BTN2A2, HOXC9, INTS7, TMEM45A, ING5, CREB5, RNF213, DHRS9, MMP25, LYSET, PSTK, CEMIP2, RPS26, PVR, PLEKHG2, RGCC, DENND5A, MCOLN3, ADAM19, ZNF821, OLIG2, SULT1C2, EPOR, CXCR3, NOP56, APBB1, ARHGAP20, ZC2HC1C, PLIN4, CAPZB, BCL2A1, ENTHD1, PPIL6, TMEM121, SSX2, AFF1, RGS18, AMDHD2, URB2, TRAF5, ENHO, PLXNB3, SH3BP5, TNFSF9, BSPRY, TLR5, TPPP3, INSM1, SLC17A5, ZFYVE26, FZD2, P2RX7, N4BP2L1, AVPI1, PHLDA3, CRTAM, MOCS1, ZNF365, CXCL1, MAPK10, SPDYA, AJAP1, SIX1, SHROOM2, GBP5, SYNGR1, ZGRF1, DBP, SRRM3, B3GNT8, GRWD1, SH3PXD2B, PHACTR4, KIF25, IGSF6, CYBRD1, RASD2, CCR10, FCGBP, PYGO1, TMEM140, BICDL1, ODAD3, RADIL, S100A3, CITED2, HEYL, PID1, ZBED3, SLITRK5, SLC2A3, MACROH2A2, SNN, HIVEP2, SCN4B, DYRK3, CCDC166, GM2A, CCL20, ATP6V0D2, NOTCH3, AQP1, PPARA, AK5, SGK1, TMEM170B, ALLC, TRIM63, ANTXR1, GBX2, GPER1, HLA-DMB, CBX4, PROC, TNFRSF21, CCNO, KIT, GDPD3, IRGM, CLSPN, RAB20, GADD45B, CDS1, MPZL1, SNAP91, FZD4, RCAN1, ZNF367, LRPAP1, RGS1, MARCHF9, COLEC12, KCNK10, BCL11A, IL2RB, ADAMTS1, SH2D3C, LRRC32, PTAFR, SPINK1, FUT1, CLIP4, ANG, ENO2, PDE4DIP, SLC2A10, PGF, AMZ1, MYC, DNAJC6, AP1S3, SHISA3, SGSH, LARP6, HSPA6, CPT1C, FPR1, HLA-DQA2, TRIM47, IBA57, ADM2, PRR5L, DUSP10, ATP6V1H, ING3, SLC12A7, TNPO1, ERVMER34-1, SHISA2, FNBP1L, TPRX1, RGS20, KIF26A, PNMA5, UBIAD1, ATM, CCL2, MAP3K12, NT5DC2, BMP4, HTR2B, AK4, DRAM1, RTN4R, ZNF296, GK, CFB, LGALSL, SSTR2, WNT5A, SZT2, TNFRSF11A, CCR7, CCL3L3, NAV2, NLRP12, RHOQ, WNK1, GPD2, LENG1, ZNF140, TNFRSF11B, YPEL1, GREB1, FGFR3, LIPG, SULF2, EIF3D, C1QC, DACT3, CAB39L, PNMA6A, BACH2, OSBPL3, CCL28, KIAA0408, BMP7, SDS, MGLL, NXN, SLC26A11, KLRG2, WTAP, ACKR3, CD83, NAA16, SLC13A3, PRR18, UAP1L1, TBX15, ZNF784, FLNA, PLK2, FBXL2, PLAU, ZNF589, OPTN, DTX1, ADRB2, BMP2, KLHL6, CCPG1, ASAH1, CGN, FAM181B, LRRC4, SPATA24, TTC39A, SLC23A3, PRXL2B, TTC36, RAB27B, ZNF880, PRICKLE1, ADAMTS4, FNIP2, RAB32, MRAS, OPN1MW, HCAR3, SUSD2, TLR7, CCRL2, GPATCH4, GPRC5B, MAP1B, TMEM184A, OLIG1, SLC2A14, BEX2, PALM, DRC1, SLC1A7, CARD14, PRKCE, WDFY1, CAP2, TRIP10, MEP1A, ADORA3, SWAP70, RRAGD, ANTXR2, SIGLEC15, LANCL2, NR2C2AP, GALM, MYCL, ANKRD34B, FAM86B1, FAM222A, CTNND1, PELI3, RHOBTB3, MELTF, BCL2, SLC25A29, SENP6, ROR2, ENPP1, SOWAHD, CLIC6, SPARCL1, MXD1, CEBPB, CHST7, DHDH, PPP1R3A, LBH, BIN1, PGAP4, GABRD, TIMP3, THRA, SLC16A5, CTNND2, AICDA, CXCR4, RAB3IL1, TBC1D2, MPDU1, TMPRSS13, MAP3K9, GMPR, GABRB2, KLHDC8B, BCORL1, KCNJ14, TJP3, KIAA1614, ADM, CCL1, CABLES1, ZNF385B, PIK3CD, ARSK, SMOX, PDE5A, DTX4, SDSL, STK17B, SYNGR3, LONRF2, IPCEF1, HCN3, BASP1, PLEKHH3, SMO, FAM180A, NRG1, PLIN2, GIMAP5, NUPR1, ZNF850, PLEKHG3, RHEBL1, APOL4, CHIT1, UNC5B, NPC1, FIZ1, SLC22A15, POGLUT3, TDRD9, HSD17B14, MREG

Column: 10.1074_M117.813741_jbc.M117.813741-1.xlsx-Table_S3-Table_S3_List_of_differentially_expressed_genes_in_C_glabrata_Cgyps1-11D-infected_THP-1_macrophages
Caption: Supporting Information
Genes (201): MPDU1, CAPZB, AICDA, ZNF395, DRAM1, KIAA1671, ELOVL4, YWHAE, ATP6V0D2, CNTD1, TRIM47, AGBL1, MCOLN3, HCFC1, CCRL2, NAV2, SDS, LCE3E, SPATA31C2, DRGX, SLC17A5, TLR7, NUP58, SLC1A7, PHACTR1, STAMBPL1, NAT2, FNIP2, CLEC12A, ANKRD34B, ZRANB3, NAP1L4, CITED2, DIS3, GREB1, SLC22A15, PRRT3, RTN4R, IFIT3, P2RX7, BCL2, PLCL1, GZMH, EOGT, MARCHF9, AUTS2, C1QC, SERPINA3, PYGO1, GPR142, ZIC2, BSPRY, SIX6, GADD45B, AAGAB, HLA-A, HOXA10, C1orf87, SLC9A1, MGA, EPOR, SNAP91, SMN2, SOWAHD, NSUN4, KLF6, SLC26A11, ACSM6, DDIT4L, PRXL2B, SSPN, RTN1, RASGRP3, TESK2, CYP27A1, DENND2D, KIAA1614, TOMM70, GMPR, CTTNBP2, CCDC85A, MSL3, MEP1A, CEMIP2, PAQR9, MREG, ARHGAP20, BHLHE41, ACVR1, CAB39L, BEX2, DTX1, RABIF, CEBPB, PRR18, ENO2, ARPC3, AK5, INPP5F, IL12A, STEAP1, CXCR4, RAD17, PADI1, MANEA, RAB27B, MATN1, CABLES1, TBC1D2, PPP1R3A, ATP2A3, OAS2, B3GNT5, SSTR2, TRPC1, ZNF821, KLHL30, INA, TMEM37, LMO7, HLA-DMB, PCP4, BCL11A, TNFSF9, CCNC, FBXO27, KIR2DL4, HIF3A, MCM9, MEIOC, VEZT, GLI1, IKZF2, RARRES1, QKI, CPEB1, HEY2, TNPO1, GEMIN5, BATF2, TRMT5, PNMA6A, CCNP, DHDH, ALLC, CFAP44, NEURL2, PROC, DBP, IDO1, PARM1, DCLK2, KIF1B, LCE1D, DMBX1, AK7, ROR2, OLIG1, GK5, PDE4DIP, OPTN, POU3F2, TDRD9, AAK1, KLHL24, CHORDC1, TRIM63, CDK11B, CHAC2, OR2AG2, THRA, SDSL, GNPTAB, HCAR3, IPCEF1, OR6M1, PLIN4, LITAF, B3GNT8, DLX6, CD1E, SH3BP5, REN, SLC13A3, SLC23A3, NUPR1, DNAH12, WNT5A, OASL, MARCHF1, LANCL2, FOXK1, ST18, TPRA1, LTBP2, TSPAN10, ISCA1, CCN2, CCDC33, LYSET, SMPDL3B
